Source: Rummagene, which extracts columns of genes from supplementary tables. Genes are given as human symbols even where the study used another organism, and not in the table's order.

Genes (6): FGFR1 HNRNPD MYC NDUFB6 SLC2A1 STK11
Column: fonc-10-555825.nxml--Targets_regulators
Caption: suppress FGFR1-associated lactate dehydrogenase A phosphorylation, which decreases the lactate synthesis from pyruvate (84). **Table 2**  The role of tumor suppressor lncRNAs in the cancer metabolismGLUT1PDE2A, GLUT1miR-365a, PKM2AUF1FGFR1GLUT-1, Bcl-2, BaxGLUT-1–NDUFB6LKB1HDAC2, HIF-1α, VDAC1, VHLc-Myc

Paper: PMC7573295
